Source: Rummagene, which extracts columns of genes from supplementary tables. Genes are given as human symbols even where the study used another organism, and not in the table's order.

Genes (25): LAP3, ADGRG5, KLHDC7B, GBP5, IL18RAP, NLRC5, APOL3, RCOR2, CD48, GFI1, PDCD1LG2, SCML4, FGR, SUCNR1, IDO1, LPXN, GIMAP4, CTSS, IL2RA, CD5, P2RY12, FYB1, SNX20, LIPM, PYHIN1
Column: Table_2.xlsx-Sheet1-geneName
Caption: data including 378 ovarian cancer patients and 32484 genes were download from TCGA databases (**Supplementary Table 2**)  Click here for additional data file

Genes (2345): LY96, VMO1, PTGDR2, CD79A, RPL10, CFH, RGL4, RUNX3, AKAP13, ZNF679, C1QTNF9B, LYPD1, MT-CO3, SH3BGRL3, TMEM151A, CAPS, SH2D2A, TMSB10, TMEM71, GATA3, SERPINB7, SPRR2F, PLD4, TTC24, APOBEC3C, SLCO2A1, ZNF117, FOXL1, ATP1B3, LRG1, CDKN3, MYO1G, BCAT1, FOSB, HEYL, DNASE1L3, HMOX1, ENC1, PLAAT4, TGFB3, POSTN, CD109, MFSD1, YWHAE, H2AC21, TNFSF13B, COX4I2, ZEB2, TAC1, CXCL11, TUBA1A, CYP3A5, DMRT2, GNLY, SOX11, S1PR3, CSPG4, LY6H, KRT16, SST, ZNF331, TUBA1B, TNF, ITM2C, HK2, TUBB, SORBS2, ANKRD36B, PDGFRB, ALOX12, RSPO3, PCED1B, TM4SF18, CD34, FGF17, PPP1R14A, ATP6V1B2, ABCG2, TLR6, TCL1B, SPNS3, KLRC3, KLRC4, WFDC1, HLA-DPA1, C11orf21, CD72, MSX1, IGF1, CYP1B1, ITGA11, SLC26A5, MX1, SAXO1, YWHAH, MUC1, TLE4, TFPI, EDNRA, DDIT4, TSGA13, CCR2, CEACAM1, ADCY4, CST1, LCK, LDB2, SNX10, PCP4, IGFBP3, MT-CO1, CD7, CXCL1, SLC18A2, SPARC, COL6A2, NDRG1, C3orf49, CDKN1A, CTSZ, GRN, PLVAP, SLC25A44, SAA1, CCR6, PTGIS, DMBT1, ST8SIA4, TMIGD3, RNF212, RGS10, SPTSSB, CYB5D1, MCEMP1, CLGN, GCNA, IFIT1, GNG8, GPRIN3, DPEP2, RANBP2, GUCY1A1, KCNJ2, ACP5, TCHH, CCR5, AGRP, TRAPPC3L, PTPRC, FKBP5, HBG2, FTL, GMFG, FAM124B, KRT18, LRRC25, TREM2, ARHGEF15, IL33, TPH2, IL7R, CLEC4E, NAP1L2, POU3F3, WIF1, TNNI2, SOD2, LAT, CARD11, IGFBP1, ANPEP, TAGAP, IL33R, VNN1, NFATC2, VCAN, ADAP2, TCEAL6, C16orf54, MYO1F, BANK1, PLD5, C1QB, PI16, MT1A, LAG3, PARP15, DES, CARMIL2, TNFRSF4, DSP, PALLD, DDIT3, CKS2, ANKRD37, CD9, SPDYE16, SRPX2, EHD2, SLURP1, SNAI1, RASGRP1, CA9, PIK3C2G, COL9A2, ADCY10, UPK3B, NGFR, CD96, PCDH17, SLC9B2, CCL2, EFCAB10, P2RX7, TMEM247, SCGB1C2, PLK2, DISP3, INSIG1, SLC12A8, GFRA1, PRRX1, SELP, DCSTAMP, CFLAR, GATA4, POTEE, DHRS2, CD163, GZMH, CCL19, ERP27, TXK, IFNB1, RAB33A, TNFRSF25, FPR1, GADD45A, IL10RA, IRF4, CH25H, MX2, PTGER4, KCNK12, DIO2, VSIG4, ATXN7, LDLR, CYLD, SLFN12L, PRMT9, PGF, C1QTNF3, COL3A1, CD40LG, ERAP2, ARHGAP9, IL12RB1, PDZK1IP1, INPP4B, PGM2L1, SPON1, IL23R, NCF1, HES1, NDNF, PCSK6, DKK3, CEBPD, PPP2R2B, CDH13, SELPLG, ACTA1, TMEM100, LRRC7, DUOXA2, TYMS, GAPDH, TMEM132E, ARAP2, APLN, EGFL6, C1QTNF1, RPL23A, ZFAND5, ARRDC5, FABP4, GPR157, LAIR1, MZB1, RPL35, IL18R1, AIF1, NCKAP1L, RGS1, COL15A1, TPPP3, CCN5, EXOC3L1, XCL2, PKDCC, AQP1, STEAP4, NKG7, LEPROTL1, SIT1, EPAS1, PAPSS2, TIE1, MT-ND1, IL10, RIGI, EMX2, MXRA5, COL6A1, FCGR1A, ZNF101, GIMAP1, MAP1B, AHNAK, TINAGL1, LILRA1, ZNF683, FERMT3, FLT4, RIPPLY1, SIRPG, ZFP36, SPIB, TCF7, LIPA, EPSTI1, ZCCHC18, CKLF, TNFSF18, FFAR2, TMSB4X, NELL2, PKD2L1, CLDN9, CD37, EPB41L3, ATP1A3, PTGIR, CCL14, HES4, CIMIP1, DMD, TM4SF1, CTSK, TIMP1, APOL6, TSPAN5, FBP1, FAM167B, ERICH3, IL18RAP, IDO2, CNN1, APOD, AIRE, ASPN, ACSL6, BAG3, LTB, HTR3A, TNFRSF9, RPLP1, LY75, LILRB1, RNF213, GPX3, S100A11, EVI2A, BIRC5, RPL29, TFF1, H2AC12, S100A7, NICOL1, SUMO4, NR5A2, FOXI2, PIM2, CLDN10, CCDC69, CST7, OR2AT4, CLNK, IFI27, RGS16, COL18A1, SOX7, PTGER2, OR51E1, SASH3, CFAP47, CCNE1, OSR2, ID1, CCL23, TET2, SLC39A8, SFTPB, NCF2, SPAG9, SP140, ATP6V0D2, SIRAL2, SPECC1, TPM4, PRC1, ATF7IP2, TPM2, TTC7B, MARCO, SAMHD1, RGPD5, NLRC3, TSPAN8, CLU, CASP5, SLC2A1, FGF1, APOA1, BCL11B, GJB6, KIT, NR2F2, CD69, C20orf203, STAR, PMAIP1, FHL5, CEMIP, HLA-DQA1, MYCT1, CST6, FOXN4, CLEC7A, KLF2, SLC27A2, SERPINB2, SERPINA5, IQGAP2, RGS3, NCR2, PLAUR, CSF1R, ERO1B, LILRA6, ITIH5, TRIM22, RNPC3, BCAM, DSE, PRKG1, HAL, RPL35A, FYB1, RPS12, PDE1A, CCL26, CA4, CPA5, IL31RA, SBSN, SPI1, SOCS2, TGFB2, LIMA1, CRYAB, PMP22, CALY, CCDC80, XBP1, FCGR2B, MT-CYB, SCGB1D4, CCL20, HERC5, EVL, PMEPA1, ITGA8, SLA, ERN1, MTCH1, RARRES2, CAMK4, VWF, DOCK2, FGFRL1, CEACAM6, VAV3, DEPP1, AGR2, CSTB, HLA-A, CPE, PI3, HMCN1, CHRNA1, COL11A1, GCNT2, L1CAM, RASSF4, FGFBP2, PARP8, NR3C1, EMILIN1, TTYH1, TPRG1, HBEGF, CLIC3, TAS2R30, HLA-DRB5, PLAC9, EPS8, PDGFD, CPA4, CADPS, MROH8, HOPX, OSM, KIR2DL4, NKAIN4, CALCA, IL1B, PTGDR, TEX38, NR4A3, FLG, PDE4B, TNFSF14, POLR1F, ADGRF5, C1R, S100A6, LEFTY1, TGFB1I1, SEMA6B, PRKCH, MMP1, BIRC3, CD226, ECSCR, JSRP1, TIPE3, FILIP1L, NMUR1, F2RL3, IL12RB2, NR4A1, FRZB, DST, TRH, THY1, ARHGAP45, EDIL3, ALOX5AP, CYGB, CYTH4, NOX5, GRAP2, ANKRD44, H1-5, FBN1, DERL3, IVNS1ABP, EEF1A1, TK1, PIK3R6, PYROXD1, EXOC3L2, CAV1, DCLK3, NIBAN3, PHACTR1, LGALS2, HNRNPU, ELOVL2, HSPA1B, PPP2R5C, RPL34, ADGRA2, FOXS1, MMP14, KRT6A, BTG1, IRAG1, CHI3L1, C2CD4B, AP1S2, CALML5, IKZF3, ELAVL3, PLN, UPP1, CD5, CHIT1, IER3, SP100, TLR8, SLN, ABL2, PADI4, CD1A, CHMP1B, COL12A1, S100A14, HAVCR1, PSAT1, LDHA, LAT2, CTSG, LILRB4, ABCD2, DIO3, NTM, MSMP, OPRM1, TMEM158, DEFB1, SMAP2, PENK, RUNX1T1, GNAO1, CTLA4, RETN, TBX3, SCML4, EMP3, MRC1, HTR1F, IGFL2, CRACR2A, RAC2, GNG13, FAM177B, WFDC2, HLA-DMB, VSIG1, C5AR1, VAMP5, IRF2BP2, CD36, HTRA3, EMP1, GPR55, C1S, SIX1, ESAM, MDFIC, LGALS9, CD70, KDR, RPL13, RPL37A, SPINT2, ALPK3, MS4A7, ETS1, MPEG1, PTCH2, APOE, TCL1A, PRND, HAVCR2, TMEM190, TRPV2, RNF166, IRAK3, RPL12, CD52, SNCG, KLRC1, RSPH9, GSTA2, ELF3, MAFB, IL1A, POU2AF2, STK4, ST3GAL5, G0S2, ITGAX, CACNB2, RPS27, OASL, PDE3B, CCDC71L, MS4A6A, BTG2, BLK, DAPL1, PHLPP2, PHACTR3, SLC16A3, VIM, HEXA, PASK, SCUBE1, SPMIP6, MATK, HMX2, SYCP3, NFATC1, AFF2, SAMD9, ADGRE5, ADH1C, TMIGD2, CHST1, IGFBP6, CTSC, FOLR2, DNAJA4, ITGB2, FABP5, CITED1, MUC12, MEF2A, CD44, RPL15, FGFBP1, HBA2, HPGD, ACAN, GOLGA8A, RBP7, ADM, RSPH1, PNOC, CD300A, CD80, KRTAP2-3, FBXO2, C12orf75, EHF, RPS11, EPGN, ICAM3, SEZ6L, PSMB9, LDLRAD4, IDO1, H1-2, PAX8, SIGLEC10, TNFSF9, THBS2, TM4SF19, SLC38A11, STMN1, AOAH, COL8A1, ARHGEF1, KLK11, MT1H, NPY1R, CALHM5, DPP4, GPR42, CRIP1, CD3G, SLF1, RHOJ, TIMD4, DCN, PCDHGA4, ITGB8, KRT14, MDK, GRID2, CXCR4, SERPINE2, RARRES1, STK17A, TMEM31, STK10, PLCXD2, CSTA, TOX, BGN, PLPPR4, UGT2B17, KIF25, GPR171, FCER1A, LGMN, H1-3, SCGB1D1, PGAP1, POU2F2, APOLD1, ITGAM, PLCG2, MT1M, HSF5, MUC4, CA2, FYN, TPT1, BEX5, CD40, VEGFA, CIITA, LONRF2, PPIF, RLN2, UTRN, EDNRB, ALDH1A3, HMHB1, IL24, ARC, COL5A2, LILRB5, PIK3R1, ARHGAP25, TKTL1, FLI1, FAP, SCX, GIPR, RAPGEF4, HEY1, SPN, ZNF540, FPR3, CABP1, H1-4, H2BC14, PYY, SUCNR1, CITED4, LRRC70, PLAU, OVOL3, ETV1, IL21, MS4A8, GSTA1, LCP1, FCN3, SOX17, PSAP, UBB, ARX, PDE7B, NLRP3, GPR82, ANKRD36, GDF6, TNFAIP8, GABRD, NRIP2, RSPH10B, PRR9, TESC, COLGALT2, HLA-E, DOCK4, IFNL1, KLRF1, C6orf132, TMEM154, ITGA2, CNOT6L, RPL3L, GADD45G, HSPG2, CELF2, C1QC, MT3, ICAM2, GPIHBP1, ID3, CREM, TEX14, B3GALT2, CAVIN2, ACE, LAMC3, RIC3, TNFSF10, CFAP276, CD101, MT-ND4L, SLCO5A1, SLAMF1, H2BC15, LGALS1, ITGA1, IL18, ARHGDIB, C4BPB, RPL5, CSKMT, PCDHAC2, AKAP5, SLC7A1, LUZP2, FCN1, CA5B, PHLDA1, C1orf162, CA12, ALDH1A1, GOLGA8B, PRR16, POU3F1, ITGB1, RNF144B, NMB, DIPK2B, TBC1D4, SAT1, CPB1, NOTCH3, LRRC37A, CCL4, TNFRSF13B, APOA2, PRF1, CIMIP2A, MMRN2, GJA1, CLDN1, SARAF, MNDA, FOXC2, FCGRT, PCDH10, CARD16, ARHGAP29, CCR7, CD244, TENM2, UTS2, IRF1, ITGBL1, ACAP1, INPP5D, IL32, L1TD1, GLUL, LAYN, IFIH1, GPR4, C11orf96, GFI1, TGFBI, CTSL, HEXIM1, HES5, LAIR2, CD93, TIMP4, SGK1, HSPA6, CCDC141, CD6, CFP, RNASE2, ANKRD40CL, ZAP70, STARD9, IFIT3, ASB16, LMO3, IL16, TUBA4B, TIMP3, LCN2, TUBA3D, P2RY14, USP53, AK5, NPL, H2AC11, ARL4C, POTEF, CGAS, GRP, BST2, GPR174, FOXP3, MAF, ALDH1A2, COL1A2, EDN2, KIF21B, RNF222, CSRP2, TBC1D10C, ESM1, OR2I1, HS3ST3B1, SUGCT, HLX, MMP2, SPRY1, FLT3LG, CST4, FUT7, HERPUD1, KRT5, CENPW, CLEC2B, RASGEF1B, PRKCB, RCAN1, TESPA1, PNP, MGAT1, EGR3, CDKN2B, ISG20, FAM110D, CSAG1, ITGA5, AGAP2, FLT1, S100A1, C11orf97, SYNPO2L, TEC, GPR18, STK17B, PTPRB, S100P, EIF4E, ACVRL1, CCNH, SH2D1B, SMIM22, VWA1, CIDEA, FCMR, IRF7, GIMAP5, RASGRP2, COL1A1, SERPINF1, MT-ATP6, OAS1, PECAM1, CLXN, PIK3CG, GLIPR1, PALMD, STAG3, ENTREP1, TBX2, MYBPC1, EDN1, KLRD1, MFNG, PROCR, SKAP1, RNASE6, GEM, SYNPO2, CDK1, SFN, TNFAIP3, DPYS, FAM162B, CRLF1, RPS18, COMP, CFAP97D1, IKZF2, CDHR3, S100A8, ABI3, ADAM12, SPARCL1, LY6K, MYL9, AEBP1, PAGE5, NBL1, RAB20, MSR1, ONECUT2, ZNF831, AQP10, CCR8, CLDN4, NIBAN1, IER2, PIK3AP1, RAMP3, LHFPL6, RAB44, CYP4F22, JAG1, TMEM233, SLC6A7, EBF2, FCGR2A, EDARADD, BFSP2, OLIG1, C3, RPS2, HCST, SFMBT2, ARHGEF6, TSPAN13, TOP2A, CRYGS, SCRG1, FGD3, CSF1, NTRK3, ASPM, PTGDS, ART4, PLA2G2A, CSF2RA, PDK1, RGS5, COL9A1, TC2N, SIRPB1, HCAR3, CCL17, CD2, VMP1, BATF, TGFB1, HTRA1, MAL2, ABCA6, FFAR3, KRT75, FSTL1, CPM, PCLAF, TDRD9, SCGB1A1, SNAI3, NMU, MT-ND5, PAX5, OMD, KLRK1, SDR42E2, GASK1B, ENG, LRTM3, MCAM, PLAT, HP, S100B, IL3RA, PHLDA2, SCGB3A1, MYLK, REL, DUSP6, FCGBP, RPS26, CNR2, TLR2, HLA-DRA, ADTRP, KRT23, DUSP5, TUBA4A, INHBA, FBLN1, SNRPD2, SAMD4A, MXD1, GBP5, CD68, NUPR1, CFD, CYSLTR2, EPCAM, CXCR5, KCNA3, GNB3, GZMK, SYP, SAP25, IER5, LHX1, SDC4, EGLN3, CD24, COL10A1, PLPP1, NCR1, RND3, FTH1, MT-ND6, PLCH2, KIR2DL3, PTPN22, PVRIG, RORA, DGKH, PDK4, CLDN7, LGALS3, MTCL3, GJA4, CCDC88A, KLHL4, CFB, GJB2, SRPX, CCN2, GRAMD1B, ADGRL4, CD200R1, CASS4, HLA-F, MLANA, CCDC102B, BCL2A1, TNFAIP2, ITK, CD1C, SELENOM, IGFBP5, COL11A2, NPPB, RAB13, FMNL1, ABCB1, COL14A1, PPIAL4G, TFF3, SERPINB9, PI15, IGSF21, DLL4, UPK1B, RHD, TCF21, INSM2, H2BC9, ISLR, ZNF80, PTPN7, MCTP2, CDKN2A, SAMSN1, GPR34, CCN1, CD38, CCNO, SPINK9, FBLN7, YPEL5, NNMT, WNT1, NES, INTS6, TDRD12, FAM90A26, UBE2C, LMO2, YPEL2, CCL8, PRELP, CD48, GZMM, TSPAN32, MT2A, CXCL8, ANGPT2, FGL1, STOM, PDE2A, GYPC, LAX1, ZNF276, SCG2, ZBP1, GRAPL, ID4, TFPI2, CXCL14, CD3D, ALAS2, COL6A6, ZNF280A, GNA13, BIN2, XAF1, OTUD1, ZGRF1, GAS1, H2BC21, JUN, DNAJA1, APOBEC3A, ANXA2R, S100A4, ANKH, IBA57, TMED4, SGIP1, GBP4, CXCL6, CXCL5, HDC, FCRL1, LSP1, IFITM3, TMEM255B, SYNE1, LPL, KLF6, SLC16A10, CLN8, UBASH3A, LTA, IFITM1, LIMD2, UBC, LY9, ARHGAP18, B2M, CSMD2, CRHBP, PTTG1, ANKRD22, APOBEC3H, IRX2, ALCAM, DEF6, MT-ATP8, DDX43, NR2F1, TUT7, PARVG, CD247, CLDN11, AMER2, HLA-DQB2, LAPTM5, HSPH1, CPEB4, GOLGA8H, CCNB1, HSP90AA1, MYH9, SGCA, GPSM3, MS4A1, TRANK1, A2M, LILRA5, SEZ6, H4C3, PSTPIP1, FGF22, ITPKC, SIGLEC15, CLEC5A, DOCK8, STC1, H1-10, SLC24A4, SP8, ADRB2, RPEL1, CD300E, LAMB1, ADAM19, FXYD2, DDX60L, DBI, CLEC12A, DPEP1, LIFR, RPS8, SERPINB1, CD47, RPL3, PIP4K2A, GJA5, RPS29, MAFF, PDGFA, ARHGAP24, GSN, IFI16, HSD3B2, CYBB, SLC51B, THBS4, ADGRE2, PLEKHA4, GPER1, SFRP2, CXCL12, GCNT4, GLS, GRAP, TIPARP, AQP9, PTN, MFAP4, LIM2, IGFBP2, HSPB1, F2R, LUM, TSPAN1, NTS, KDM5B, THEMIS, MT-ND3, PPM1N, HSPA1A, PVALB, ST6GALNAC6, CLEC14A, TREML1, CXCR2, TNFAIP6, NID2, IGFBP7, TCAF2, LYST, SLAMF7, DNAAF1, GALR2, ENPP1, SH2D6, ITM2A, CLEC4C, TCIM, NUSAP1, MYL7, OLFML2B, KLHL6, SCIN, CCN4, SLC8A1, TOX2, GK, COXFA4L3, TYROBP, RPL39, ENPP2, ZFYVE28, LPAR6, SAMD9L, AKAP19, ITGB6, NAP1L5, HBA1, BICDL1, PRG4, KLF4, HCAR2, UACA, ECM1, FNDC7, PLCB2, STX11, KRT15, EBF1, HMMR, ANKUB1, ADGRE1, NKX2-1, GLCCI1, PIM1, H2AC6, CALHM6, SYCE1, CCR4, ACSL1, CYSLTR1, ADGRE3, DNAJB1, FCRL6, CPNE7, LST1, CXCL13, FCAR, RPL18A, NOTCH4, GIMAP6, PATL2, MGST1, OTOS, CDC14A, GADD45B, ADAM8, CDC20B, TFEC, FOXI1, PTX3, PPP1R16B, CD3E, NXPE3, KLHL33, P2RX1, PNCK, QRFP, H3C1, RASGRF2, SPOCK2, TSPYL2, SH2D1A, TAS2R19, ADGRG3, CIMAP3, AOC1, THBD, ASRGL1, SLAMF6, KRT81, CRISPLD2, ACSM6, TNFRSF10D, HAS1, P2RY8, SLC2A3, VCAM1, CXCR3, LTF, HCK, PLTP, DMBX1, CASP1, APCDD1, PLIN2, H2BC26, NEFM, SULF1, IBSP, EGR4, STAB1, TIPE1, CD4, OGN, PCK1, TMEM176B, RAPGEF6, TOGARAM2, DUSP10, ANKRD36C, LYVE1, TMEM88, SLAMF9, CDC20, APOC2, C9, MT1E, PLEK, OXNAD1, PNMA5, SCGB2A1, HLA-DQA2, PRSS23, GCSAM, HSPB3, BTLA, MARCKS, CXorf65, SLC4A1, BPIFB1, CD300LG, ALG13, CALHM3, HLA-DQB1, EOMES, MMP11, KL, HSPA8, RLN1, FJX1, MT1X, DUSP2, ZEB1, ARHGAP15, OLFML3, VEGFC, RPS14, PLAAT2, KPNA2, SEMA4A, NRP1, HCLS1, TPX2, C19orf33, CLDN16, IFITM2, IL2RB, BCL6B, ATP8A1, SNX20, RRAD, BDKRB1, NHERF2, JUNB, H1-1, FMO3, SLC14A1, RRM2, ETS2, TPM1, ARPC1B, SPATA45, RGS4, LAMP5, IL22RA2, F13A1, PGGHG, AREG, FIBCD1, OSR1, DYNLT5, SOCS1, GGT5, GLRX, ICOS, FCGR3A, LYN, DNAH8, ROPN1L, RNF125, NEU1, PCSK1N, TSC22D3, RESF1, HRC, ITGAD, PRSS2, KLK6, TENT5C, COL6A3, FNIP2, METRNL, NAMPT, TAMALIN, NEXN, SLC6A13, C3orf70, IL2RG, TWIST1, BPIFA2, SLC40A1, EGR2, COXFA4L2, RPS17, NFIA, ARID5B, TRAF3IP3, PDPN, RAB37, TNNT2, IFI44L, SLC6A1, CD83, NR4A2, FGF7, CEP55, TXNIP, TFCP2L1, C7orf57, FCRL5, MT1G, CEMIP2, IRAG2, AFAP1L1, FILIP1, AGR3, SLCO2B1, RPL7A, LRRC75A, HIGD1B, TNFRSF13C, PRUNE2, PARP14, FCER2, COL5A1, TRMO, RHOB, MLC1, ECRG4, SAA2, GIMAP2, EGFL7, RASD1, GJC1, CFAP95, EREG, IL2RA, CLDN5, TBX21, LAMP3, CXCL3, EFEMP1, RECQL, KLRG1, KCNJ8, PLA2G2D, ANKRD62, RGS13, ARMH1, ITPRIPL1, TTLL9, TAGLN, CYP26A1, GBP1, MMP19, HBD, ANKRD1, DLX5, LMNA, H4C5, TRAT1, JMJD6, FCRL3, FOLR1, WAS, RASGRP3, CMC1, KRT86, TDO2, DUSP1, TNC, PAEP, CRTAM, TEKT4, LCP2, MEF2C, ACKR1, CSF3, EMB, NPIPB4, NCOA7, GNG11, CLSPN, MGP, GREM1, TREM1, LRRC36, COX7A1, CALB1, GABRG1, EGR1, RPL23, TPSB2, FXYD3, CTHRC1, SHISAL2A, SLC4A7, PLXND1, GABRR2, C5AR2, ST8SIA6, DAPP1, PID1, RAP2B, BMP7, EPB41L2, TRAF1, C1orf56, PCDH12, PPP1R2C, CHI3L2, CILP, CD79B, IKZF1, IL23A, LGALS9C, MEI1, FAT3, NRP2, IL4I1, ATOH7, MUC16, DNAH2, FCRLA, ZNF592, MLKL, NXPH4, RGS2, S100A2, FAM216B, EBI3, FASLG, FAM78A, GDNF, DPT, CLDN14, SLC47A1, SLC31A2, H2AC20, SLC1A3, PFKFB3, CX3CR1, CD1E, CTSB, APOBR, LYZ, TACC1, TNFSF15, HAPLN1, IL9R, INSR, TCIRG1, PROK2, IFI6, DOK2, CCL3, GNA15, CHN1, CD86, RHOH, PILRA, CGA, CTSE, LILRA4, KYNU, SYTL2, ASGR2, JCHAIN, EIF4A3, COL4A3, LOX, GBP2, TNIP3, WIPF1, CYTIP, NABP1, SAMD3, RCSD1, MMRN1, GPA33, EZR, ANKRD55, CENPF, MMP7, ITGAL, SOX18, KCNE4, S1PR5, DMXL2, MAL, CD177, CORO1A, ROBO4, IL17B, TACC3, ADORA3, ATP5ME, TOB1, VNN2, EVI2B, LOXL2, TMC8, CIMIP2B, CNMD, TTC16, FOS, ATF3, GPR65, SPON2, CLEC2D, MYH3, IL1R2, CXCR6, LRRN3, RASL12, VPS13C, PAX2, GIMAP4, PYHIN1, FGL2, ZNF154, GUCY2C, ID2, SIGLEC1, SLC11A1, COL5A3, TYMP, RNF157, VPREB3, PKIB, GZMB, FAM43A, H4C1, RADX, STAP1, MSLN, HSD11B1, KCNMB1, GDF15, NPIPB5, BTNL9, PXDN, HSP90AB1, ANK1, KLRC2, IFI30, ICAM1, RGPD2, CKB, PROX1, STXBP6, ZFAND2A, CST2, DDTL, C12orf42, COTL1, HTRA4, ERRFI1, HSPD1, ANKRD24, NFKBIZ, ADM5, LXN, CCND2, CTSS, PLA2G7, VTCN1, LIPN, CHRNB2, TMEM156, AKAP12, C1orf54, CRABP1, NTRK2, NDUFA13, TLR4, PTMA, ELF1, IRF9, RIPOR2, ANXA1, PLPP3, CMPK2, IL21R, RILPL2, BASP1, CST3, CCND1, ABCC9, NAF1, MKI67, BPIFB4, CFTR, CCL3L3, CALB2, DGKI, MLLT3, CFAP184, SMOC2, HELLS, NFKBIA, CYBA, HMGA1, HLA-DMA, UBAC2, LILRB2, KANK3, ALPP, UNC93A, KMO, TNFRSF1B, VGLL3, CAPG, RASSF5, F5, CD248, SDC1, EFHD2, RASAL3, CDC42SE2, ENTPD1, LAMA4, GPRC5A, DOCK10, KDM6B, S100A12, SIDT1, RERGL, SLA2, PGLYRP2, UCMA, HLA-DPB1, LRRC8C, GAB3, NID1, ADAM28, TASL, ANXA2, PAGE2, BCL2, PPP1R15A, CYB5D2, SDS, LBH, P2RX5, SELL, AVPR1A, FCRL2, ISG15, ECM2, PRICKLE1, SLPI, TNFRSF18, ULBP2, H2BC18, ZC3HAV1, DTHD1, SMPD3, JAML, SLC29A3, CD84, CD53, CCL13, HMGCS1, COLEC11, AHNAK2, CCNB2, NLRC5, GRIA2, DUSP4, GNG2, IL1RN, MYOD1, CALCRL, ADIRF, P2RY13, XCL1, ACTC1, CXCL9, APOBEC3G, PLXDC1, ACTG2, MT-ND4, CD8A, HILPDA, GIMAP7, ZMYND10, ADAMTS4, DENND1C, GPR84, GAPT, APLNR, CALD1, COL4A2, MCOLN2, CLEC10A, CEACAM21, CCR1, ADAMTS1, RPS3A, IL6, NFKB1, CD27, ITGB7, HAMP, DAB2, ACOD1, KLKB1, PRDM1, GPR132, PLA2G2C, TUBB2B, SULT1B1, KCNE1, SELENOP, RPL28, HLA-C, CFAP144, USP15, CRABP2, PRSS57, JAKMIP1, TACSTD2, DNAJB4, FBXO32, SVEP1, KRT7, OLFM4, TNFSF8, ATP8B4, AGT, ABCA12, FNDC1, CXCL10, NPY, IRF8, IGFN1, C7, MMP10, HES6, SOX4, ZFYVE16, IFNG, CFAP90, BNIP3, PCSK1, TCF4, CITED2, CMA1, NCOR2, TRABD2A, IGFL3, CD160, STAT1, CCL7, CLDN3, CD8B, EMCN, KRT85, TIGIT, FCER1G, HPGDS, MFAP5, SFRP4, GPNMB, THBS1, SCTR, CLEC4D, S100A10, ZBTB32, KRTDAP, LMOD3, CDH11, JDP2, JAK3, DDX3X, PRDM8, PDCD1, RALGAPA1, ZNF699, H3C8, CD14, FST, KRT8, PABPN1L, ITLN1, FPR2, LRRD1, NOSTRIN, PTCRA, GPR183, KCTD12, SOCS3, ADAMTS6, ADAMTS9, RFLNB, RAB31, TSHZ2, APOBEC3D, HIC1, IGSF6, HMGB2, CTXND1, TRPC6, AKNA, NCR3, CBLN4, TMEM150B, PAPPA2, RPS19, RTKN2, LAMC1, IFIT2, ADARB2, ADAMTS5, PTCHD4, RNASE1, MT-CO2, HBM, GLA, MS4A4A, CNNM1, PAG1, ANKRD28, HHATL, MAP3K7CL, SNAPC1, ZC3H12D, KRT17, ARHGAP30, FGR, SERPINA1, FGFR3, STAT4, OTUD7A, CCL5, OGFRL1, RNF19A, KCNB1, MT1F, SERPINA3, TAF7L, BOC, SYNE2, CTC1, PDLIM3, CTSD, IPCEF1, IGFBP4, HLA-B, PDE4D, SC5D, DKK2, C3AR1, CRYBG3, IL27RA, THSD4, DMKN, BATF3, CCL18, AFF3, PLAC8, ZBTB16, S1PR4, KCNJ9, MEPE, AQP5, LYPD2, MAFA, PBX4, CD74, SCGB1D2, HECW2, MAP3K8, CP, PIF1, KRT19, LTK, PLCL2, S100A9, PDLIM1, GSTM3, ITGA4, APOC1, RPL13A, HOATZ, ADAMDEC1, CCL22, VTN, PIK3IP1, GZMA, MT-ND2, C1QA, SOD3, RAMP2, COL4A1, CTSW, CDH5, DLC1, FAM241A, RGCC, ELL2, ACTA2, IGFL1, TMEM26, CCRL2, TMEM204, PCOLCE, AIM2, EPCIP, CLEC9A, CCDC144A, SEMA3G, RSAD2, SNAI2, RPS15A, CD207, RPS4X, FBXW12, HLA-DRB1, KCNC1, FAM156A, GUCY1A2, ZFP36L2, HSD17B2, S1PR1, OR13A1, ANGPTL4, PDGFB, TAFA1, CFAP126, MGLL, OLR1, ZNF267, SOST, FAM107B, GCOM1, H3-3A, FN1, TTN, SERPINE1, PTPRE, MYH11, MMP9, NALF1, SMCHD1, P2RY10, CD55, SLC35G6, NUGGC, XIRP1, ADH1B, ACTB, TPSAB1, PTGS2, SYTL3, SRGN, LRRC26, FMO2, TNIK, HSPA2, LYPD3, KLRB1, TENT5A, PMCH, ABCA1, TLR10, ATP2A3, RAB42, CD28, DKK1, LY86, CPVL, APBB1IP, CCL4L2, CXCL2, OMG, NPC2, SLC7A5, CDKN1C
Column: Table_1.xlsx-Sheet1-SPP1
Caption: 3 high-grade SOC patients, 36601 genes and 15202 cells were download from GEO databases (**Supplementary Table 1**)  Click here for additional data file

Genes (94): ENTHD1, P2RX1, SLAMF1, MAGEA3, MS4A1, SPIC, CCR2, FCRL3, FDCSP, IL21, KCNA2, UGT2B17, ZNF80, SH2D1A, XCR1, HBD, LILRA4, TRAT1, RTP5, TKTL1, ADIPOQ, FABP4, PRLH, TRARG1, TNFRSF13B, GZMK, EDN3, UTS2R, FCRL1, CCL19, P2RY10, MAGEA10, IHH, CTSG, IL2, FCRL5, CD79A, CXCL9, AMPD1, MMP12, BAGE5, SLAMF7, CIMIP1, ENAM, NAA11, IRF4, IL26, LAIR2, GPR174, TMEM244, CLC, MS4A2, CCL21, PLA2G2D, WNT1, GAGE2A, RTL3, GTSF1L, FGF10, ISL2, ISL1, ADH1B, KCNA3, TCL1A, GPR15, FCRL2, CD1B, CT45A5, MEOX2, ALLC, CT45A10, TNFRSF17, IGLL5, FCER2, TBX5, IGLL1, IFNG, POU2AF1, SERPINB7, OR4C6, CNTNAP4, EPYC, MAGEA11, LAX1, MAGEA4, MAGEA1, ICOS, CXCL13, ZNF280A, CPA3, FCRL4, FCRLA, MYF6, BLK
Column: Table_5.xlsx-Sheet1-MZB1
Caption: identified by the limma package, obtaining 658 DEGs, of which, 39 genes were downregulated (**Supplementary Table 5**)  Click here for additional data file

Paper: PMC8490743
